Paper: PMC10111022
Gene lists read by software from the paper's tables and supplementary files (Rummagene). Names were converted to human gene symbols, whatever the organism studied; row order is not kept.

Column: fneur-14-1112207.nxml--Primer
Caption: change from untreated control. Primers to determine mRNA expression were used as shown in **Table 4**  Primer sequences for qPCR experimentsFTH1RAB39BHKDC1FAM213APPIA
Genes (5): HKDC1, RAB39B, PRXL2A, FTH1, PPIA
